Paper: PMC11347643
Source: Rummagene, which extracts columns of genes from supplementary tables. Genes are given as human symbols even where the study used another organism, and not in the table's order.

Column: 41598_2024_Article_70929.nxml-Table_3-Biomarker
Genes (8): IL10 SI IL2 CCL4 IL13 IL4 IL6 CCL5
